Source: Rummagene, which extracts columns of genes from supplementary tables. Genes are given as human symbols even where the study used another organism, and not in the table's order.

Genes (392): AACS ACAP2 ADRB2 AIFM3 AKTIP ALDH7A1 ALDH8A1 ALG6 ANGPTL7 ANKRD2 ANKRD33 ANKRD42 ANXA5 AOAH APLP2 APOBEC3F APOL2 APP ARHGAP21 ARHGEF12 ARHGEF17 ARMCX3 ATP11B ATP1B1 ATP6V0A4 ATXN1L B2M B4GALT4 BACE1 BAMBI BARX2 BAZ2A BBS12 BCL2L13 BCL6 BEST1 BHLHE40 BIN1 BTC BTG2 C2CD3 CA5B CACNB2 CAP2 CCDC50 CCL28 CCM2L CCNG2 CCSER2 CD34 CD47 CD59 CDC25B CDK10 CDS1 CEMIP2 CEP57 CEP70 CEP85 CHD2 CLCA2 CLCN5 CLCN6 CLDN1 CLDN12 CLDN16 CLEC1A CLIC4 CLU CNOT12 COL1A2 COL4A1 COL4A3 COMMD7 COPB1 CORT CPNE8 CRKL CSRNP1 CTDSPL CXorf38 CYBRD1 DAG1 DENND1B DENND5A DIO2 DMRT1 DMWD DPT DRAXIN DSCAML1 DSG2 DVL3 EDNRB EIF3M ELAVL2 ELF5 EPDR1 ERP44 ETNPPL FADS1 FAM131A FBXL5 FBXO7 FBXW4 FEZ2 FGD6 FGF2 FHIP2A FLCN FLI1 FNBP4 FNDC3B FOXI1 FOXK1 FRMD3 FSD2 FTH1 FTO FXR1 FYTTD1 GAB2 GABRE GANAB GATD1 GBA1 GGCX GLP2R GLRB GLUL GNAQ GNS GRB10 GRIPAP1 GSTK1 GTPBP1 GYG1 HDAC9 HEY2 HGSNAT HHIPL2 HINFP HIPK3 HIVEP1 HMGXB4 HMOX1 HOXB4 HOXC8 HOXC9 HPS4 HTATIP2 HTR3E IAH1 ID1 IFITM2 IFITM3 IFNL1 IFT20 IGF2R IGHMBP2 IL1RAP ILRUN IQCB1 ISYNA1 KANK4 KCNC4 KDM4B KLF5 KLHL15 KLHL24 KLK5 KLRC2 KLRC4 KLRK1 KRT16 KRT17 KRTAP5-1 LAMC1 LARP1B LGMN LGSN LMO7 LRRIQ4 LRRTM4 MACF1 MAGED1 MALT1 MAN2B2 MAP3K13 MATCAP2 MCHR1 ME1 MEAK7 MED14 MED15 METTL15 MIB1 MID2 MOAP1 MOGAT1 MORN5 MOSPD2 MROH7 MRTFA MSL2 MTARC1 MTARC2 MTRFR MXD4 MYO7A MYOM3 NABP1 NADSYN1 NAGA NAGK NEK11 NFIB NFIL3 NOXRED1 NQO1 NR1D2 NRG4 NTS NUB1 NUCB2 NUFIP2 OGFOD2 OPTN ORAI2 OTOG P3H2 PAK1 PAPSS2 PDE3B PGAP2 PGM1 PHF3 PHYHD1 PICALM PIEZO1 PIP5K1B PIR PLA2G4F PLBD2 PLEKHB1 PLPP1 PLPP5 PLS3 PLXNA2 PLXNA3 PNPLA8 POLD4 POMT1 PPP1R1B PPP1R36 PRDM10 PRDM11 PRICKLE1 PRRG1 PSEN1 PTPN14 PTPN21 PYGO1 QSOX1 RAB13 RAB5A RAG2 RALGDS RANBP3L RBAK RBM6 RBMS1 RCAN1 RCSD1 RIOK3 RNF169 RNF217 RNF24 RNF38 RRAGC RRAS2 RSRC2 RUMY2 SAA2 SAA2-SAA4 SAA4 SCML1 SCML2 SDR42E2 SDS SEC24B SEC24D SEC31A SELENOP SENP2 SENP7 SEPTIN11 SERGEF SETDB1 SGSH SIAE SIK3 SIRAL2 SLC15A4 SLC16A13 SLC1A3 SLC39A8 SLC46A3 SMPD1 SNTB2 SOX6 SPACA6 SPAG9 SPARC SPATA7 SPECC1L ST13 ST3GAL6 STIM1 SUMF1 SUMF2 SWAP70 TAX1BP1 TC2N TEAD1 TEC TGFB2 TGFBR3 TGOLN2 TJP2 TLCD5 TMCC1 TMEM126A TMEM126B TMEM167B TMEM213 TMEM44 TMEM69 TMF1 TNFRSF4 TNFRSF9 TNFSF14 TPD52L1 TPP1 TRADD TRAFD1 TRDN TRIM37 TRIM5 TRIO TRIOBP TRNAU1AP TSC22D2 TUFT1 UAP1L1 UBE2E2 UGCG UNC119 UPB1 USP25 USP32 USP9X VEGFD WAS WASF2 WASHC2A WASL WEE1 WWC1 WWC2 ZBED11 ZBTB10 ZBTB5 ZCCHC14 ZDHHC9 ZFYVE1 ZNF12 ZNF143 ZNF165 ZNF182 ZNF276 ZNF316 ZNF471 ZNF525 ZNF550 ZNF652 ZNF761 ZNF829 ZNG1B ZNRF2 ZRSR2 ZSWIM8
Column: Table_1.XLSX-DEG_s_list-Downreguled_genes_449
Caption: as shown in Figure 4, and the complete list of DEGs is provided in **Supplementary Table 1**  Click here for additional data file

Genes (392): AACS ACAP2 ADRB2 AIFM3 AKTIP ALDH7A1 ALDH8A1 ALG6 ANGPTL7 ANKRD2 ANKRD33 ANKRD42 ANXA5 AOAH APLP2 APOBEC3F APOL2 APP ARHGAP21 ARHGEF12 ARHGEF17 ARMCX3 ATP11B ATP1B1 ATP6V0A4 ATXN1L B2M B4GALT4 BACE1 BAMBI BARX2 BAZ2A BBS12 BCL2L13 BCL6 BEST1 BHLHE40 BIN1 BTC BTG2 C2CD3 CA5B CACNB2 CAP2 CCDC50 CCL28 CCM2L CCNG2 CCSER2 CD34 CD47 CD59 CDC25B CDK10 CDS1 CEMIP2 CEP57 CEP70 CEP85 CHD2 CLCA2 CLCN5 CLCN6 CLDN1 CLDN12 CLDN16 CLEC1A CLIC4 CLU CNOT12 COL1A2 COL4A1 COL4A3 COMMD7 COPB1 CORT CPNE8 CRKL CSRNP1 CTDSPL CXorf38 CYBRD1 DAG1 DENND1B DENND5A DIO2 DMRT1 DMWD DPT DRAXIN DSCAML1 DSG2 DVL3 EDNRB EIF3M ELAVL2 ELF5 EPDR1 ERP44 ETNPPL FADS1 FAM131A FBXL5 FBXO7 FBXW4 FEZ2 FGD6 FGF2 FHIP2A FLCN FLI1 FNBP4 FNDC3B FOXI1 FOXK1 FRMD3 FSD2 FTH1 FTO FXR1 FYTTD1 GAB2 GABRE GANAB GATD1 GBA1 GGCX GLP2R GLRB GLUL GNAQ GNS GRB10 GRIPAP1 GSTK1 GTPBP1 GYG1 HDAC9 HEY2 HGSNAT HHIPL2 HINFP HIPK3 HIVEP1 HMGXB4 HMOX1 HOXB4 HOXC8 HOXC9 HPS4 HTATIP2 HTR3E IAH1 IFITM2 IFITM3 IFNL1 IFT20 IGF2R IGHMBP2 IL1RAP ILRUN IQCB1 ISYNA1 KANK4 KCNC4 KDM4B KLF5 KLHL15 KLHL24 KLK5 KLRC2 KLRC4 KLRK1 KRT16 KRT17 KRTAP5-1 LAMC1 LARP1B LGMN LGSN LMO7 LRRIQ4 LRRTM4 MACF1 MAGED1 MALT1 MAN2B2 MAP3K13 MATCAP2 MCHR1 ME1 MEAK7 MED14 MED15 METTL15 MIB1 MID2 MOAP1 MOGAT1 MORN5 MOSPD2 MROH7 MRTFA MSL2 MTARC1 MTARC2 MTRFR MXD4 MYO7A MYOM3 NABP1 NADSYN1 NAGA NAGK NEK11 NFIB NFIL3 NOXRED1 NQO1 NR1D2 NRG4 NTS NUB1 NUCB2 NUFIP2 OGFOD2 OPTN ORAI2 OTOG P3H2 PAK1 PAPSS2 PDE3B PGAP2 PGM1 PHF3 PHYHD1 PICALM PIEZO1 PIP5K1B PIR PLA2G4F PLBD2 PLEKHB1 PLPP1 PLPP5 PLS3 PLXNA2 PLXNA3 PNPLA8 POLD4 POMT1 PPP1R1B PPP1R36 PRDM10 PRDM11 PRICKLE1 PRRG1 PSEN1 PTPN14 PTPN21 PYGO1 QSOX1 RAB13 RAB5A RAG2 RALGDS RANBP3L RBAK RBM6 RBMS1 RCAN1 RCSD1 RIOK3 RNF169 RNF217 RNF24 RNF38 RRAGC RRAS2 RSRC2 RUMY2 SAA2 SAA2-SAA4 SAA4 SCML1 SCML2 SDR42E2 SDS SEC24B SEC24D SEC31A SELENOP SENP2 SENP7 SEPTIN11 SERGEF SETDB1 SGSH SIAE SIK3 SIRAL2 SLC15A4 SLC16A13 SLC1A3 SLC39A8 SLC46A3 SMPD1 SNTB2 SOX6 SPACA6 SPAG9 SPARC SPATA7 SPECC1L ST13 ST3GAL6 ST6GALNAC6 STIM1 SUMF1 SUMF2 SWAP70 TAX1BP1 TC2N TEAD1 TEC TGFB2 TGFBR3 TGOLN2 TJP2 TLCD5 TMCC1 TMEM126A TMEM126B TMEM167B TMEM213 TMEM44 TMEM69 TMF1 TNFRSF4 TNFRSF9 TNFSF14 TPD52L1 TPP1 TRADD TRAFD1 TRDN TRIM37 TRIM5 TRIO TRIOBP TRNAU1AP TSC22D2 TUFT1 UAP1L1 UBE2E2 UGCG UNC119 UPB1 USP25 USP32 USP9X VEGFD WAS WASF2 WASHC2A WASL WEE1 WWC1 WWC2 ZBED11 ZBTB10 ZBTB5 ZCCHC14 ZDHHC9 ZFYVE1 ZNF12 ZNF143 ZNF165 ZNF182 ZNF276 ZNF316 ZNF471 ZNF525 ZNF550 ZNF652 ZNF761 ZNF829 ZNG1B ZNRF2 ZRSR2 ZSWIM8
Column: Table_1.XLSX-DEG_s_list-Unnamed_1
Caption: as shown in Figure 4, and the complete list of DEGs is provided in **Supplementary Table 1**  Click here for additional data file

Genes (248): ACAA2 ACAP3 ACOX2 ADAMTS16 ADAMTSL1 ADGRF5 ADIRF AIFM1 ALDH16A1 AMACR ANKDD1B ANTXR2 ANXA10 AREG ARHGEF26 ARRB2 ATE1 BABAM2 BBS10 C20orf204 CALB2 CAMK2N2 CBX1 CCDC51 CCL27 CCNH CD14 CDCP1 CEP20 CFAP58 CHCHD2 CHST15 CKMT1B CLEC16A CNIH3 COL23A1 CORO1A COX18 COX7A2 CPLX1 CSTA CSTF1 CYP1A1 DHRS2 DLC1 DPF1 DPYSL2 DTWD1 E2F6 EARS2 ECSCR EEF2K EEPD1 ELOB ELOVL6 ELP3 EMILIN3 EOMES EPGN EPHA7 EPHB2 EPS8L1 ETV1 ETV4 FAM184B FAM86B1 FAM89A FANCF FHOD3 FMNL3 FOXN3 GIPC3 GIT2 GJC2 GLDC GOSR1 GPHN GPM6B GPX3 GRIP2 GTF3C1 H3C12 H4C11 HAUS5 HBA2 HECTD1 HENMT1 HIVEP3 HNF1A HSD17B8 ID1 IDH3B IFT52 IL4R KCNK5 KDM1A KDM8 KHDRBS1 KIAA1143 KIAA1755 KIF6 KLF1 LBX2 LEMD3 LGALS3 LIAS LRRC45 LZTS1 MACO1 MAG MAP3K4 MAPK9 MARVELD1 MAST4 MCM8 MCU MECR MEI1 METTL17 MICU1 MINPP1 MMP16 MMP9 MMRN2 MNX1 MRPL10 MRPL28 MT1A MTG2 MYBPH MYEOV MYOF NAB1 NDUFA9 NDUFB10 NDUFS2 NET1 NGEF NIN NMRAL1 NONO NPNT NPRL3 NRM NSMCE4A NT5E NUDT3 NUDT5 NUP155 OXNAD1 OXSM PALD1 PAM16 PASK PCCA PCDH17 PCDHA11 PCGF6 PDE10A PDPK1 PDX1 PEAR1 PIERCE1 PLAUR PLCXD3 PMF1-BGLAP PNMA2 POGLUT2 PPARGC1B PPIL3 PRKAR2B PRORP PRSS33 PSTK RAB39A RABGGTA RAD18 RBM23 REEP4 RERE RETREG3 RGMB RNF139 RNGTT ROBO4 RPS6KL1 RSPO4 RUNX1 S100A5 SACK1H SCNN1A SEPHS2 SFXN5 SHC4 SHH SHROOM1 SLC4A7 SLX1B SMC3 SMG8 SMYD3 SNCG SPATS2L SPRY1 SRD5A1 SRPX ST8SIA5 STRA6 STRN3 TAF5 TARS2 TBX2 TCF7 TECTA TENT2 TENT5A TGIF2 THG1L THNSL1 TIMM23B TMX4 TNFSF18 TOP1 TOP2A TRAP1 TRIB2 TRIM62 TRIM7 TTI1 TTPAL TUBGCP2 TUBGCP3 UBB UQCRC1 UQCRC2 UQCRH UROS VDR VSTM2L VWDE WDR35 ZBTB39 ZKSCAN2 ZMIZ1 ZMYND8 ZNF688 ZSCAN32 ZSWIM1
Column: Table_1.XLSX-DEG_s_list-Upregulated_genes_330
Caption: as shown in Figure 4, and the complete list of DEGs is provided in **Supplementary Table 1**  Click here for additional data file

Genes (247): ACAA2 ACAP3 ACOX2 ADAMTS16 ADAMTSL1 ADGRF5 ADIRF AIFM1 ALDH16A1 AMACR ANKDD1B ANTXR2 ANXA10 AREG ARHGEF26 ARRB2 ATE1 BABAM2 BBS10 C20orf204 CALB2 CAMK2N2 CBX1 CCDC51 CCL27 CCNH CD14 CDCP1 CEP20 CFAP58 CHCHD2 CHST15 CKMT1B CLEC16A CNIH3 COL23A1 CORO1A COX18 COX7A2 CPLX1 CSTA CSTF1 CYP1A1 DHRS2 DLC1 DPF1 DPYSL2 DTWD1 E2F6 EARS2 ECSCR EEF2K EEPD1 ELOB ELOVL6 ELP3 EMILIN3 EOMES EPGN EPHA7 EPHB2 EPS8L1 ETV1 ETV4 FAM184B FAM86B1 FAM89A FANCF FHOD3 FMNL3 FOXN3 GIPC3 GIT2 GJC2 GLDC GOSR1 GPHN GPM6B GPX3 GRIP2 GTF3C1 H3C12 H4C11 HAUS5 HBA2 HECTD1 HENMT1 HIVEP3 HNF1A HSD17B8 IDH3B IFT52 IL4R KCNK5 KDM1A KDM8 KHDRBS1 KIAA1143 KIAA1755 KIF6 KLF1 LBX2 LEMD3 LGALS3 LIAS LRRC45 LZTS1 MACO1 MAG MAP3K4 MAPK9 MARVELD1 MAST4 MCM8 MCU MECR MEI1 METTL17 MICU1 MINPP1 MMP16 MMP9 MMRN2 MNX1 MRPL10 MRPL28 MT1A MTG2 MYBPH MYEOV MYOF NAB1 NDUFA9 NDUFB10 NDUFS2 NET1 NGEF NIN NMRAL1 NONO NPNT NPRL3 NRM NSMCE4A NT5E NUDT3 NUDT5 NUP155 OXNAD1 OXSM PALD1 PAM16 PASK PCCA PCDH17 PCDHA11 PCGF6 PDE10A PDPK1 PDX1 PEAR1 PIERCE1 PLAUR PLCXD3 PMF1-BGLAP PNMA2 POGLUT2 PPARGC1B PPIL3 PRKAR2B PRORP PRSS33 PSTK RAB39A RABGGTA RAD18 RBM23 REEP4 RERE RETREG3 RGMB RNF139 RNGTT ROBO4 RPS6KL1 RSPO4 RUNX1 S100A5 SACK1H SCNN1A SEPHS2 SFXN5 SHC4 SHH SHROOM1 SLC4A7 SLX1B SMC3 SMG8 SMYD3 SNCG SPATS2L SPRY1 SRD5A1 SRPX ST8SIA5 STRA6 STRN3 TAF5 TARS2 TBX2 TCF7 TECTA TENT2 TENT5A TGIF2 THG1L THNSL1 TIMM23B TMX4 TNFSF18 TOP1 TOP2A TRAP1 TRIB2 TRIM62 TRIM7 TTI1 TTPAL TUBGCP2 TUBGCP3 UBB UQCRC1 UQCRC2 UQCRH UROS VDR VSTM2L VWDE WDR35 ZBTB39 ZKSCAN2 ZMIZ1 ZMYND8 ZNF688 ZSCAN32 ZSWIM1
Column: Table_1.XLSX-DEG_s_list-Unnamed_11
Caption: as shown in Figure 4, and the complete list of DEGs is provided in **Supplementary Table 1**  Click here for additional data file

Paper: PMC10310804
